Paper: PMC3053321
Source: Rummagene, which extracts columns of genes from supplementary tables. Genes are given as human symbols even where the study used another organism, and not in the table's order.

Column: pgen.1001324.s008.docx-0-Nearby_Gene
Caption: genotypes at the associated SNPs are likely to be highly accurate (see Tables S7, **S8**)  Imputation R2 hat measures in MIGen and iCONT versus concordance to real genotypes in TSI individuals from HapMap 3. Impa: imputation quality score in MIGen; Concordancea: average concordance of SNPs in TSI given imputation quality score in MIGen; Impb: imputation quality score in iCONT; Concordanceb: average concordance of SNPs in TSI given imputation quality score in iCONT.(0.01 MB DOCX)  Click here for additional data file
Genes (5): GCKR, LYPLAL1, NCAN, PNPLA3, PPP1R3B
